Paper: PMC3781756
Gene lists read by software from the paper's tables and supplementary files (Rummagene). Names were converted to human gene symbols, whatever the organism studied; row order is not kept.

Column: sccaa-4-039.nxml--Gene_symbol
Caption: in the other population. A list of the differentially regulated genes is presented in **Table 1**  Analysis of genes, differentially expressed by WJ-MSCs cultured in 5% HS + 2 ng/mL bFGF and standard medium containing 10% FBS, using Taqman® low density arrayBRIXCD34COL1ACRABP2FGF5GABRB3GALGATA4GATA6GFAPLAMA1LIN28NANOGNESNOGPECAM1PODXLPTENRUNX2SEMA3ASERPINA1SYCP3SYP
Genes (22): BRIX1 CD34 CRABP2 FGF5 GABRB3 GAL GATA4 GATA6 GFAP LAMA1 LIN28A NANOG NES NOG PECAM1 PODXL PTEN RUNX2 SEMA3A SERPINA1 SYCP3 SYP
